Paper: PMC8141604
Source: Rummagene, which extracts columns of genes from supplementary tables. Genes are given as human symbols even where the study used another organism, and not in the table's order.

Column: mmc2.xlsx-Sheet1-Unnamed_1
Caption: synonymous and missense variations. All of the non-synonymous mutations were confirmed by Sanger sequencing (**Tables S5**)  Table S5. Sanger sequencing primers for validation of WGS results
Genes (22): RPTN ZNF594 APOB PTPRO CACNA1S OBSCN FCAR NCAPD2 ACRBP VPS18 ZMYM6 IGSF1 AFDN TMC1 CDH8 DAB2IP PPAT FAM161B KIF2B NSD3 AKAP11 GLIS3

Column: mmc3.xlsx-Sheet1-Unnamed_4
Caption: variations. All of the non-synonymous mutations were confirmed by Sanger sequencing (Tables S5 and **S6**)  Table S6. Sanger sequencing validation of WGS results
Genes (25): FAM161B ZMYM6 CFAP68 RPTN GLIS3 KIF2B PPAT DAB2IP AFDN OBSCN ACRBP NSD3 VPS18 IGSF1 FCAR ADAM12 ZNF594 CACNA1S AKAP11 PTPRO NCAPD2 CDH8 APOB IL2RA TMC1
